Gene lists read by software from the paper's tables and supplementary files (Rummagene). Names were converted to human gene symbols, whatever the organism studied; row order is not kept.

Genes (5): CYP2D6 CYP2C19 CYP2C9 CYP3A4 CYP1A2
Column: ijms-26-04976.nxml-Table_1-Assay; ijms-26-04976.nxml-Table_7-Assay

Paper: PMC12155096
